Paper: PMC10606374
Gene lists read by software from the paper's tables and supplementary files (Rummagene). Names were converted to human gene symbols, whatever the organism studied; row order is not kept.

Column: ijerph-20-06958.nxml--LOI
Caption: and/or type 1 or type 2 diabetes, completed the study (participant characteristics displayed in **Table 1**)  Baseline participant characteristicsT2T9C7L1T11C6T6C4T7C3T3
Genes (8): C3, C4A, C6, C7, CD1A, CD2, CYRIB, SLC25A5
